Source: Rummagene, which extracts columns of genes from supplementary tables. Genes are given as human symbols even where the study used another organism, and not in the table's order.

Genes (98): ADAM19, AKAP12, ALDH3B2, ARHGAP42, AXL, BCAT1, BSPRY, C9orf152, CAV1, CAVIN1, CDH1, CDH2, CEBPA, CGN, CLDN3, CLDN4, COL4A1, COL4A2, COL5A2, COL6A1, COL6A2, CRABP2, CYP4X1, CYP4Z1, DKK3, EFHD1, EFNA3, ELAPOR1, EMP3, EPHA2, EPN3, FBN1, FGF13, FGF2, FOSL1, FOXA1, FSTL1, FYN, GLIS3, GLYATL2, GRHL1, GRHL2, GSDME, HEY2, HRH1, IGF2BP3, IGFBP6, IGFBP7, IGSF9, IL6, IRX5, KDF1, LHFPL6, LIF, MAPT, MB, MMP2, MYB, NEBL, NT5E, OAZ3, PHLDA1, PLAAT1, PLAU, PRLR, PROCR, PRR16, PRSS8, PTPRM, RAB25, RAB34, RASEF, REEP1, REPS2, RERG, RFLNB, SCG2, SELENBP1, SERPINE1, SIDT1, SLC35G2, SLFN12, SPDEF, SPOCK1, ST6GAL1, SYCP2, SYNE4, SYT12, TFAP2C, TGFB1I1, TIMP1, TMEM158, TNFAIP3, VAV3, VTCN1, ZDHHC2, ZNF138, ZNF467
Column: ott-11-5485.nxml--Name
Caption: The most affected genes in the HSA04510_FOCAL_ADHESION pathwayCOL4A2COL4A1COL6A2COL6A1COL5A2FYNCAV1VEGFCCOL1A2AKT3ITGA4FLNCLAMC2CAV2LAMA4BIRC3ITGA3ITGA5COL3A1ITGA6LAMB3PDGFCLAMC1FN1COL5A1MYL9MYLKPDGFAPIK3CDLAMB1PRKCACOL1A1ITGB4LAMA2COL6A3METTHBS1COL4A6SPP1LAMB2PARVAPDGFRBPGFACTN1TNCFLNARAC2PARVBTLN1VCLZYXCOL5A3PXNCOL11A1CAPN2LAMA1ACTN4ITGAVPDGFRAITGA8SHC3ITGA11SHC1THBS2CCND1ITGA2

Genes (66): ACTN1, ACTN4, AKT3, BIRC3, CAPN2, CAV1, CAV2, CCND1, COL11A1, COL1A1, COL1A2, COL3A1, COL4A1, COL4A2, COL4A6, COL5A1, COL5A2, COL5A3, COL6A1, COL6A2, COL6A3, FLNA, FLNC, FN1, FYN, ITGA11, ITGA2, ITGA3, ITGA4, ITGA5, ITGA6, ITGA8, ITGAV, ITGB4, LAMA1, LAMA2, LAMA4, LAMB1, LAMB2, LAMB3, LAMC1, LAMC2, MET, MYL9, MYLK, PARVA, PARVB, PDGFA, PDGFC, PDGFRA, PDGFRB, PGF, PIK3CD, PRKCA, PXN, RAC2, SHC1, SHC3, SPP1, THBS1, THBS2, TLN1, TNC, VCL, VEGFC, ZYX
Column: ott-11-5485.nxml--Gene_symbol

Paper: PMC6134948
